Paper: PMC12243298
Source: Rummagene, which extracts columns of genes from supplementary tables. Genes are given as human symbols even where the study used another organism, and not in the table's order.

Column: 12967_2025_6786_MOESM2_ESM.xlsx-DEGs_in_PanCK_compartment-Genes
Genes (1537): MCM4, ELANE, GLUD1, PLCG2, CCNB1, PLCE1, CEP55, ALCAM, HELLS, CDK6, IL13RA1, ANXA1, SKP2, MDM4, C1QA, FLT3, SFRP2, IRF3, BRD3, FOSL1, CSF1R, SREBF1, TDO2, THY1, BMP8A, IL1R1, PSMB10, PPP2R1A, NDUFB1, TICAM1, OTOA, IL2RG, ANP32B, FZD3, RPTOR, DUSP10, ZEB1, CDKN1A, EGR1, JAG1, CD84, BRIP1, MCM2, VEGFA, E2F5, NFATC4, H3C10, POLR2H, FOLH1, IL15, GTF2H3, ICAM2, PRF1, MFGE8, UBC, CACNA1C, IL11, ALKBH3, B2M, IL3RA, RFC3, MXI1, TIGIT, GNG4, COL6A3, GNA11, FLT1, PSAT1, POLR2A, CTCFL, APOL6, RPL23, IL1B, GOT2, RGMB, PTPN11, COL4A4, MAP2K4, PMS2, KITLG, FANCG, MIB1, CLEC4E, UBE2C, NUPR1, APP, EFNA5, ME2, BATF, PRDX5, RORC, ABL1, VEGFC, C8A, IKBKE, SAMSN1, TLR2, INHBB, EIF5AL1, RRAS2, TPTE, CDKN1B, HLA-DMA, TYMS, VHL, FLNB, MBNL1, COL27A1, EIF4EBP1, ADAM12, COL24A1, HLA-C, CCR7, TAPBP, MST1R, UQCRQ, COL1A1, SHC3, TAP1, PDGFB, MASP1, MEF2C, LRP6, MMP11, IFNL2, PCK1, NID2, TWIST1, TIE1, MLH1, IL4R, FGF7, NUP107, PLAT, CACNA2D1, MIF, COX6A1, PKM, RYBP, ELMO1, PDGFC, ERBB2, SPP1, CREBBP, PDGFRA, MICB, BRCA2, LY96, FOXC1, WNT5B, TNFRSF12A, NFKB1, SERPINB5, DKK4, CD69, HLA-DRB4, COX6B1, PFKFB3, TBX21, GZMM, FUT7, HLA-DPA1, CDC14A, TNFRSF11B, MAP3K12, PMCH, CRABP2, PLA2G4A, CD164, COLEC12, PRKAR1B, PSMB9, OTC, IFNA8, BTK, MBL2, EIF2B4, WIPF1, CD5, ST6GAL1, NOS1, MAP3K1, PSEN2, PPARGC1A, SIN3A, LILRB1, IFI6, SLC11A1, IFNGR1, PARP9, FADD, BAMBI, FGFR3, FZD2, NGF, MELK, ADGRE1, CTLA4, COX4I1, RAD52, GZMK, LCOR, ACTA2, PC, CDC25B, RBL2, PTGER4, PHGDH, VEGFB, IRF9, NLRC5, BMI1, HPGD, RHOA, RPS6, SH2B2, CHIT1, CXADR, SIRT4, GAGE1, IFNAR1, HAMP, IL17RA, FGF16, IBSP, SLC16A1, CTSW, COL4A5, OLFML2B, AKT1, ELK1, TNFSF15, PROM1, HLA-A, PAX8, RNF43, CDH11, POLR2D, UBE2T, EWSR1, REN, CLU, ID1, P4HA2, NDUFS8, RASGRP2, LY6E, TGFBR2, CD38, LTF, REPS1, H3-5, APOC3, CAMP, ITGA5, IGF1R, CCND2, FPR3, IRAK2, S100A8, FCN1, PPL, CT45A1, SOD2, NKX2-1, HCK, L1CAM, FPR1, DUSP1, AXIN1, CARD11, CMKLR1, IL20RA, CCL28, PSMC4, FGF18, CDK4, SOX9, PRKX, CASP7, MAGEA1, PARP12, DNMT3A, PGF, CTSG, CCL7, ATRX, INPP5D, API5, LILRB3, DIPK2B, SGK1, NCR1, MMP9, GPI, ATP2A2, CDC25C, THEM4, ATF3, FUT8, TGFBR1, ENO1, RIPK2, STAT1, TUBB, IER3, PYCR2, FGF3, CXCR1, TNFRSF1B, CD180, YTHDF2, SYCP1, CDH1, LGR5, LEFTY1, ACVR1B, PDPN, IL18RAP, CDH3, CTSL, TPM1, CD40, LGALS9, HMGN5, EBI3, CCRL2, LILRB2, GRB7, RFC4, MASP2, MYC, NDUFS7, BMPR1B, POLD1, CD274, CEBPA, ERCC3, ENTPD1, CLEC4A, MEN1, SMARCA4, RSAD2, PITX2, ECSIT, CXCL14, TGFB1, ABCB1, TFEB, NF1, HK1, SF3A1, IFNA2, CD244, PDZK1IP1, CFI, CRP, RUNX1T1, SOD1, TBL1XR1, ITGB7, NFATC3, CXCL16, CD48, ANKRD28, C7, CHUK, COL3A1, RPS27A, IRF2, H3C8, STAT4, MDM2, COL17A1, PIK3CB, IL36R, DOCK9, CCR5, APOB, TLK2, ADA, C2, RBX1, FCGRT, MAPK8, MCAM, HMGA1, OAS1, HAVCR2, SYK, ATOX1, CD4, BIRC5, LAMB3, CD63, ITK, HSD11B1, FGF4, TLR10, LAMP1, PLOD2, SOCS1, RORA, BAP1, CLEC14A, KIT, GNGT1, LGALS3, PSMB5, COMP, NRP1, VCAN, CCND1, PF4, NFKBIZ, CD7, LTBP1, PLAUR, IL27, CCR6, C1R, APOC2, KDM6A, MNAT1, CBLC, PDGFD, POLB, APOA2, CCNE2, AIRE, SIGIRR, IL17RB, PLA2G2A, ERO1A, PTCH1, JAG2, DTX4, SFRP1, IFI27, PLD1, TNR, PRUNE1, SETD2, BCL10, CCL17, PAK5, C8G, FLG, MMP3, PMAIP1, APOE, HDAC4, KAT2B, IRGM, SDHA, DUSP6, ULBP2, RASA4, KRAS, IL1RN, CFB, RELA, CXCL5, IL10RA, HOXA10, POU2F2, TSC1, C3AR1, CFD, CTAGE1, PHF6, TWF1, IFIH1, LAIR2, IL1R2, PLCB4, CDC7, C5AR1, SKP1, LAMA3, TRAF7, PDK1, COL11A1, PRC1, GLI1, FH, SERPING1, LEFTY2, IL7R, FZD5, PSMB8, FOXA2, AMER1, PPP2R3A, GATA3, STAT5B, LAMC2, DAB2, TPM4, NOS3, CCNA2, REL, PSMB2, HHEX, KMT2C, XCR1, PIK3R1, IGLL1, TRAF3, CST2, PTPRC, RASGRF1, LAG3, ISG20, COL6A6, TLR3, RASGRP1, LAT, AKR1C4, KYAT1, STAT3, PTGDR2, CXCL2, ARNT2, ACTB, BCL2, JAK2, PIK3R2, PBRM1, ITPK1, FANCF, BLK, S100B, TNFRSF14, GUSB, TPI1, ZIC2, ARNT, CCR1, CSF2, HLA-DQA1, CXCL1, IL6ST, FGF14, TNFSF4, IL13, C1S, MAML2, PRM1, MS4A2, IL34, NR4A1, S100A7, PAK3, NBN, STAT6, IFIT3, IFI35, FGF12, ALK, TANK, DUSP2, FZD1, CD1B, LDHB, SFN, ATG10, SGK2, RHOB, TSPAN7, MAPK10, BMP7, PML, U2AF1, NDUFA7, CRLF2, IRF7, LYZ, GZMA, HDAC10, MS4A4A, BMP5, TRAT1, BNIP3L, SSX4, PDGFRB, BMP4, ERCC6, GNAQ, IL12A, KRT7, CDK2, PIK3CG, COL1A2, CD53, SPINK5, ABCF1, ITGB6, CACNB3, COL5A2, CCL5, ACTR3B, PLA2G5, PPP3CC, FCRL2, DUSP4, STK11IP, BNIP3, TNFSF13B, PBK, CDC14B, CCL13, FCER1A, H2AX, NFATC1, CR2, WDR76, RAC2, GPX1, CALML5, CD3D, CREB5, CDKN2C, IL6, NLRP3, BTLA, CD68, ANLN, PCK2, NDUFA13, CD24, IFNA1, EPHA2, FCAR, ETV7, RIPK1, TREM1, GIMAP6, OASL, MICA, CASP1, FGF22, CREB3L1, NRAS, BRD2, ZBTB20, NASP, ID2, NTHL1, CCND3, PRAME, CD59, TNFAIP6, FOS, EHHADH, TACSTD2, NOTCH1, LILRA5, FGF13, IL18, SIX1, KDM5C, ITGAX, SPRY2, PTEN, CTSH, IL21, BRAF, IL17A, C5, SPRY4, CES3, TNN, HMGB1, SLC16A2, COX5B, NKD1, FOXM1, TAP2, FGF23, SERPINH1, BBS1, KLRD1, CD276, PRDM1, TNFRSF10B, CD79B, PSMB7, FANCA, PBX3, JUN, NODAL, STAT2, PKP3, ATR, MAGEA4, TICAM2, MRM2, AXIN2, H3C2, CPA3, RIGI, BAGE, CYBB, PCNA, CD83, BAG1, OSM, TNFRSF18, ASL, IGF1, GADD45G, SP1, MRC1, NCOR2, TCF7, DSP, GZMB, AICDA, SPN, SOCS3, ATF1, CDH2, NCOR1, IL17B, FUT4, CR1, ROR2, MX1, BAIAP3, FGFR2, BLVRA, SNAI2, TBK1, DSC3, FCGR1A, CD2, APH1B, NDUFA1, FOXJ1, MCM7, MAPT, MIA, NECTIN2, TSLP, HOXA9, CXCL13, SOS1, SMAP1, HES5, FAS, STING1, LBP, ACVR1C, MLPH, TRAF1, PTCRA, PIK3CD, SPANXB1, CD9, C1QB, MAPK8IP1, GAS1, TNFRSF10A, ITGB3, CEBPB, ZBTB16, CACNA2D4, KRT14, E2F1, CD3E, NKG7, PLA2G3, BRD4, HGF, UBA7, SIGLEC1, CLEC4C, GBP4, IL25, TMPRSS2, RPLP0, NDUFB7, ADORA2A, CALML3, FSTL3, AURKB, PSPH, TLR1, SERINC3, P2RY13, TOLLIP, SELL, PPP3R1, HLA-DOB, PLA2G1B, TAB1, RAB7A, JAK3, NDUFA12, CD79A, APOA1, C1QBP, UQCR10, TAF3, VTCN1, TRIM21, BATF3, TNFRSF4, MAPK1, PIM1, CCL4, APLNR, SLC25A1, RIMKLB, POU2AF1, RPA3, THBS4, TNFSF12, TNFRSF25, CD1E, PLA2G4C, POLD4, PYCR3, FCER2, NUF2, IFIT2, CD74, MAGEA12, MAPKAPK2, PRKAR2A, CCL14, E2F4, ALDOA, CD47, BCAT1, CD14, GLS, CD163, PLA2G6, FZD8, UBB, CASP9, ITGB1, LTBR, AR, APOA4, GIMAP4, TP53, MAGEC2, IL2RA, OAS2, OAT, ASNS, CD209, EZH2, FGF8, ADGRE5, JADE1, FAP, TAPBPL, TRAF6, MMP1, PRKDC, FGF6, F13A1, MCAT, WNT4, PSEN1, CD3G, GNG12, TLR7, HRAS, LEF1, HDAC3, SOX17, MPPED1, ANGPT1, KRT5, LILRB4, RUNX1, CACNG1, EFNA3, GLI3, GPSM3, ATG5, FGF20, TBC1D10B, FZD4, ENG, BMP2, NR3C1, PALMD, FUBP1, KLRG1, CD44, FCER1G, RICTOR, EPOR, CCL21, DDB2, CD8A, FBXW7, SMC3, PKMYT1, TNC, CCL27, DLL3, CMTM6, CCNE1, TNFRSF10D, SMAD5, RAD21, GNAS, ITGB4, TGFB2, MECOM, CACNG4, CARD9, MLLT3, FLNC, NDUFA11, ARG2, PBX1, CDC6, COL11A2, MAVS, GSK3B, SH2D1A, SMAD3, CXCL12, SPRY1, CD1A, POLR2J, STAG2, TNFSF18, IRAK1, AKAP1, SLC2A1, WRN, MBNL3, CLEC5A, ACOT12, NANOG, RIPK3, CACNB4, TNFSF9, TCL1B, CCR4, NOD2, RRAD, RUNX3, IRS1, SOX10, PLAU, MAP2K1, TTK, HK2, PRKAR2B, ARID1B, GRIN2B, GNG7, TYMP, EGR2, CD99, FEZ1, POLR1G, PVRIG, NDUFA2, CACNA1D, TNFAIP3, PARP4, ICAM3, SLAMF6, TNFSF13, PIK3R5, SBNO2, PPP2CB, LY86, CREB3L4, NFKBIA, HNF1A, SERINC5, KLRK1, PEBP1, ITGA8, CBL, EXO1, RAD50, ARMH3, CXXC5, SAA1, CASP8, EP300, MAP2K2, CHEK1, SPOP, IL20RB, ALDOC, ACY1, CSF2RB, A2M, TWIST2, GPT, IGF2R, P4HA1, STC1, NFKB2, FUT5, CLEC7A, CKLF, PRKACB, PRKACA, HLA-B, CD96, ITCH, MERTK, TNFRSF10C, IL18R1, IKBKB, NFE2L2, RET, MAD2L2, PYCARD, CD1C, ERG, CD247, ANGPT2, NFAM1, NCF4, DGLUCY, BRD7, TNFRSF8, SMAD2, EPM2AIP1, FGF5, MAPK9, LOXL2, NPM1, ICAM5, PRKCB, LTB, WNT7A, POLR1B, DDIT3, HLA-DRA, TNFSF10, DNAJC14, ATG12, DKK1, CSF3R, CACNB2, EFNA1, TPR, S100A9, JUNB, GBP1, TIAM1, IRF8, ATM, PVR, PGM2, PNMA1, ARID2, TOX, RB1, MAP3K7, PPP3CB, MAGEB2, SF3B1, LILRA3, C3, FBP1, IL12RB2, DUSP5, NUMBL, MAP3K5, BST2, NCAM1, LILRA1, CD28, SOX2, FGFR4, ATP11C, HSP90B1, NRDE2, DST, CCL15, CYFIP2, SMAD4, FYN, CSF1, TNFRSF11A, EPCAM, HLA-DRB5, VCAM1, TERT, HDAC1, DMBT1, SIRPA, MAPK11, CXCL10, ASPNAT, BCL6, MSH2, AURKA, LEPR, IL15RA, DNMT1, IL33, AKT3, TLR5, CDC20, RAC3, IFITM2, IL21R, FZD6, KRT17, CSF3, BCL2A1, NDUFB10, ITGAL, HSD17B8, IL1RAP, CXXC4, SLC39A6, CYLD, PPP3CA, COL5A1, NTF3, MNX1, MCL1, ETS1, GLUL, BID, PRKCA, BCL2L1, MMRN2, NSD3, NTRK1, ROBO4, IL11RA, COXFA4L2, ATP5ME, TCF3, PRLR, MAP3K13, PIAS4, IL32, MAPK8IP2, HMGA2, NDUFA6, TNFRSF1A, NPM2, BBC3, SLC1A5, SHC1, MPO, ENDOG, ILF3, TET2, OAS3, NGFR, IFI16, IL2RB, MAP4K2, TNFRSF9, CDKN2A, IL17F, GADD45A, HSPA2, ATG7, TNF, NSD2, GOT1, H3-3A, GPC4, GATA1, CD207, CACNG6, CTSS, RAC1, PPP2R2C, CALML6, HLA-DOA, TNFSF14, ASXL1, AXL, DEPTOR, NOG, CD8B, TOP2A, MGMT, CREB1, MAF, NEIL1, LCN2, LAIR1, IL23A, IRF4, CDH5, FGFR1, NEFL, CXCL9, PURA, KEAP1, CXCR4, PRKCD, CDK1, ETV4, HLA-E, CGAS, SHC4, MR1, ALKBH2, LRP5, MCM5, COL2A1, FGF19, PSMD7, TXK, SRSF2, IFT70A, CCR3, ISG15, GADD45B, CEACAM6, HDAC2, RAF1, CEACAM8, RANBP2, PDGFA, MAPK3, DTX1, SELPLG, BAX, MMP7, BST1, PUM1, FAAP24, LCK, TECR, CCNA1, PLA2G4F, POLE2, MYBL2, ASPA, BAD, BIRC3, CXCL8, MTF2, PAX5, TYK2, PDCD1LG2, MS4A6A, ITGA2, RAD51C, KRT10, MAGEC1, RPL7A, SNAI1, LAMA5, E2F3, RAG1, ZC3H12A, TREM2, IDO1, PLK1, CXCR3, CD1D, ATG16L1, TMEM140, C4B, TLR9, NF2, MAP3K8, LEP, EIF2AK2, SFXN1, ROPN1, ATF2, TXN2, CEACAM1, CTAG1B, APC, STMN1, THBS1, CD80, MED12, C4BPA, IKBKG, SLC7A5, CACNA1G, HSPB1, TNFRSF13C, HSPA6, PRR5, CD160, ITGA6, NFATC2, SMC1A, HES1, MME, NDUFA3, NECTIN1, ACSF3, FANCL, TFE3, KIF2C, BCOR, CACNA1H, PIK3R3, SYT17, RAD51, LAMA1, CCL24, CX3CL1, LILRA4, CD37, HLA-DQB1, XPA, IRF5, TXNIP, GMIP, SUV39H2, ITGAM, EOMES, TBXAS1, CCL8, GPX4, LRRC32, CEACAM3, IFNGR2, TRAF2, PIK3CA, ARID1A, MTF1, TCF7L1, NOTCH2, ORC6, SOS2, ATP5F1D, DEFB1, OPN3, IL7, WEE1, CD6, ICOS, HDAC11, CD22, CCL19, PRKAA2, AKT2, CXCL11, NOS2, ESR1, RPS6KA5, TPO, HOXA11, CASP10, LAMP3, LDHA, GNLY, SLAMF7, ICAM4, FEN1, KRT18, JUP, JAK1, ARG1, SFRP4, CTNNB1, PECAM1, CEBPE, CD58, EGFR, HLA-DRB3, EDN1, G6PD, HSPA1A, CCL2, GBP2, AQP9, PYCR1, RPS6KB1, FN1, STK11, SPINK1, PLA2G10, ZAP70, MARCO, INHBA, TBP, SERPINA1, LCP1, DTX3L, CMTM4, CD27, SERINC2, HLA-F, NOTCH3, THBD, AFDN, TSHR, JAML, SAMD9, LRP1, OAZ1, HDAC6, CACNA2D2, IFNAR2, NDUFB8, SSX1, CCL18, LIF, NDC1, HPRT1, CXCL3, NSD1, KRT1, PIN1, HIF1A, RRM2, CASP3, TP73, PTPN5, COL4A3, MFNG, EFNA2, HERC6, SMARCB1, MET, MAP3K20, CAPN2, ICOSLG, FLT3LG, SIGLEC8, FOXA1, IRAK4, SELENOK, ITGB8, CD19, CD200, LYN, EPO, ELOB, ANGPTL4, CNTFR, NDUFB11, PTTG1, ACVR2A, EGF, GABPA, ZEB2, DPP4, SRP54, FZD7, MLF1, ICAM1, HDAC5, FGF11, CD86, TNFSF8, BLNK, KLF4, CDKN1C, MAP2K6, MDC1, NTRK2, HLA-G, IGFBP3, TFDP1, CCL23, CUL1, TNKS, HACD2, TFRC, GRB2, DUSP8, CD81, OLR1, PNOC, HLA-DMB, SPRED1, TLR4, MEFV, CXCL6, CIC, TMUB2, CACNA2D3, UQCR11, VEGFD, MAPK14, KRT19, PLCB1, NDC80, PTTG2, CNOT2, TCL1A, MYD88, PPARGC1B, ITGA4, NFIL3, IDH1, CD46, CPSF7, ADM, MAPK12, DDIT4, CCR2, DAXX, WNT5A, HEY1, CDKN2B, GTF3C1, ERCC2, SPIB, KMT2D, GDF6, PASD1, LY9, ETS2, CENPF, CD55, BIRC7, IDH2, ROCK1, ITGAV, FLNA, NOX1, IFITM1, NDUFB4, SERINC1, MAP3K14, GDF15, VSIR, MKI67

Column: 12967_2025_6786_MOESM2_ESM.xlsx-DEGs_in_PanCK-_compartment-Genes
Genes (1539): ETV7, HLA-C, RHOA, TLR10, CXCL2, PPARGC1B, HOXA11, SIGIRR, ATP5F1D, ADA, RELA, EFNA3, RASGRF1, SLAMF6, ACVR1B, FYN, KLRK1, TAPBP, AFDN, APP, PBX1, PTGDR2, ECSIT, THEM4, FUT5, PTPRC, IFIH1, CD3D, ANGPTL4, DUSP4, CTLA4, KRT7, ATG12, ERG, PRKAR1B, CTSS, FCER1A, IL17A, ICAM5, CSF1R, STC1, NOD2, CD96, UBE2T, HSPA1A, KMT2C, ITGAX, TLR4, TP73, PAK3, THBD, BNIP3, STAT6, NDUFA3, EGF, IL18, WRN, GRB7, CXCR1, PRKDC, CCL18, GPT, ELK1, PLA2G2A, NCF4, NR4A1, DTX4, FADD, COLEC12, DEFB1, BCL10, HDAC5, IFITM2, PFKFB3, TSPAN7, LTB, L1CAM, HCK, IL12A, ZBTB20, HMGN5, TLR3, FUT8, COX5B, ACTA2, POLD4, LILRA4, HDAC3, GLI3, TNR, STK11IP, IRF7, BCAT1, APOE, IDO1, GRIN2B, JUP, PRKX, XCR1, CR2, NRDE2, VTCN1, AICDA, PAX5, IFNL2, IRF9, AR, HLA-DRB4, PLAT, SMC3, MAVS, NOS3, IKBKE, PDK1, ABCB1, TAPBPL, TNFSF15, LBP, PURA, TNFRSF10C, CCND2, GLUL, CD79A, BAGE, SELL, COL5A1, TMPRSS2, IL13RA1, CCL23, PLA2G3, SOD2, IFNA2, FBP1, CD4, CDH11, ARID1A, HDAC6, NDUFA6, BLVRA, MBNL1, TSHR, SLC11A1, RPS6KA5, PSAT1, CD207, FZD5, RPA3, UQCR11, MEFV, PRKAR2A, UBE2C, ANLN, MDM2, FGFR3, IL23A, MS4A2, COX4I1, CFB, PDGFC, FOXJ1, NFIL3, CXCL3, MAGEA4, GPC4, NSD1, IL17RA, ANKRD28, ATP11C, PDGFRB, PTEN, APOA4, MPPED1, RAD51C, CAPN2, TRAF7, CEBPA, CTSH, ADGRE5, C4BPA, TXNIP, TNFRSF14, IL36R, BAMBI, SPIB, LYZ, IRAK2, PDGFA, ULBP2, TNFSF13, KRT5, CDH2, HLA-DPA1, CLU, RAD52, NFKBIZ, NFAM1, SIGLEC1, HELLS, NF2, ITGA4, STAT5B, HIF1A, CEACAM6, MNX1, LTBP1, POLR2D, TYK2, CALML6, MIB1, FCER1G, CDC14A, MAPK9, MAP3K1, BMP7, FANCA, IBSP, CCL4, TCL1B, CD1E, HGF, HAMP, AQP9, S100A8, IL1RAP, MX1, CCNE1, MAD2L2, THBS1, ITK, SPRED1, CXCL10, VEGFB, CD74, SHC3, JAK3, FGF12, WNT7A, LGR5, IFITM1, POLR1G, PIK3R1, SKP1, BMP2, PF4, MS4A4A, LGALS9, ADM, TFDP1, ELMO1, FGF3, COL5A2, CACNG1, CIC, CEP55, MIF, LTBR, POU2F2, VHL, HK2, APH1B, MAP2K2, CACNA1H, RAD51, COXFA4L2, MBNL3, H3-3A, PCK2, IGLL1, PSMD7, REN, ATF3, ISG20, SERPINH1, MYC, IRF3, MDC1, FGF16, PKMYT1, CACNA2D1, SSX1, CEACAM3, TNFSF4, ITCH, HDAC11, AKR1C4, ATM, DST, AKAP1, POLR2A, TRAF6, TBC1D10B, ZC3H12A, MRC1, GDF15, TPR, ALCAM, CCNB1, IL15RA, CASP10, TERT, MICA, SMC1A, STAT4, ME2, LILRB1, ENG, ITGAL, FCRL2, APOC3, TLK2, OAS3, COL6A6, CXXC4, ATP2A2, VCAN, THY1, ASXL1, CD1D, MLH1, STAT1, HNF1A, LRP6, MMP7, RAD21, PRDM1, CACNA1C, GTF2H3, CFI, TANK, TNF, WNT4, TAB1, HK1, REPS1, TNFRSF25, MAF, SKP2, FZD3, RRAD, TYMS, PGM2, PRLR, HSPA2, DUSP10, YTHDF2, PSMC4, LILRB4, CD276, HLA-B, SRSF2, TNFSF18, RPL7A, TSC1, FZD4, HOXA10, TIE1, MMP9, ITGB4, CXCL8, CNTFR, CREB5, CLEC14A, CUL1, FLT3LG, OAS2, KRT1, JUNB, AIRE, PLCG2, GLUD1, EFNA2, CD44, MAP3K8, RFC3, MAML2, SHC4, BAD, TNFRSF11A, CDKN1A, BCL2L1, NDUFB10, KRT10, ZBTB16, CDKN1B, ESR1, ACOT12, LAMA3, FUT4, ETS1, NCOR1, CST2, CDH3, NFKBIA, LAIR1, NDC1, PLAUR, MAGEC1, SERPING1, CCR5, TNFRSF10B, ACSF3, GZMA, CD37, CD58, FGF8, POU2AF1, CDC20, CDC25C, ARNT2, FGF22, CD59, MAP2K1, ERCC6, CCL15, H3C2, OAS1, CD48, EHHADH, ZEB2, RAC2, NDUFB4, ITGB7, COL3A1, CXCL11, IFNA1, LEFTY1, CX3CL1, NDUFA2, MECOM, BAIAP3, IFI16, DKK1, NR3C1, CCND3, IFNA8, SERPINB5, LAG3, ACVR2A, ITGB8, NOTCH3, PEBP1, IFI35, GNLY, NDUFB7, SAMD9, LILRA1, ROR2, PIN1, MIA, CD1B, RFC4, FZD6, CARD9, NFATC4, PRDX5, ATF1, PMAIP1, CXADR, ABL1, DGLUCY, STING1, STAT3, ITGB2, HSP90B1, PASD1, DPP4, LEFTY2, POLB, KLRG1, FANCF, DOCK9, RAC3, TPI1, ITGAV, WDR76, CYLD, JAML, RIPK1, IL25, PDGFD, LCP1, CDC7, PYCR3, CDK6, TNFRSF1B, NDUFB1, KEAP1, BRAF, GPX4, MCAT, KMT2D, F13A1, NUMBL, TNFSF12, SSX4, CACNA1D, IFT70A, SAA1, MMP3, KYAT1, KDM6A, COMP, LAMP1, OTOA, NRP1, RIMKLB, CBLC, MAPK8IP2, CLEC4A, PC, PSEN2, PARP12, ACY1, NDUFA7, IGF2R, EGFR, NFATC2, PBX3, NFE2L2, WEE1, NFATC3, PDCD1LG2, CDC14B, SPRY1, PDZK1IP1, MKI67, CD244, IL18R1, MAP3K5, IL17B, CRLF2, ITGA5, APC, NPM2, CMTM6, NLRC5, HPGD, TNFSF9, P2RY13, BAG1, PPP3CA, CASP8, IL13, NUPR1, SELPLG, B2M, TNC, NF1, LRP1, RB1, AURKA, HES1, GADD45G, PTCRA, ROBO4, TET2, PRKAA2, CDK2, TLR9, C1S, SFRP4, BTLA, PVR, FEZ1, CCR7, DDIT4, TNFRSF13C, RUNX3, PUM1, C1QA, IFIT3, PHF6, TLR5, CD55, CXCL5, TFEB, IL21, DSC3, TRAF2, CALML5, AKT3, GAS1, EGR2, WIPF1, TNFRSF1A, SOS2, NDUFS7, PRF1, GBP4, RPS27A, IFI6, C5, FCN1, UQCR10, GABPA, NODAL, CD38, CASP7, SREBF1, SYK, OSM, COL1A1, E2F5, FCER2, NDUFA13, BRIP1, TIAM1, FANCL, BCL2, SELENOK, NUP107, JAG2, CCL27, SGK2, PIAS4, OLR1, CDK1, G6PD, MS4A6A, CDKN2B, CACNA2D4, FEN1, CXCL13, SRP54, NFKB2, ATP5ME, IGFBP3, ADAM12, HLA-DQA1, EGR1, ATOX1, MSH2, ANGPT2, SMAD4, FOXC1, WNT5B, GTF3C1, KDM5C, SOCS1, H2AX, DAXX, CKLF, CCL19, GIMAP6, DKK4, ADORA2A, NTRK2, ADGRE1, COL11A1, MAGEA1, CBL, U2AF1, IL1R2, ERCC3, FPR1, PRKACA, NASP, MAPT, SERINC5, TMEM140, IL12RB2, CD22, FAS, PPP2CB, EPCAM, COL27A1, TNKS, GBP1, MED12, CRABP2, GAGE1, MYBL2, CT45A1, HDAC10, E2F3, NOS2, S100A7, BRD4, CSF2RB, KAT2B, CSF1, KLRD1, GRB2, FBXW7, DEPTOR, ITGA2, RRAS2, TREM2, SGK1, NCR1, POLE2, AXIN2, NTF3, DUSP8, VEGFA, GNG4, TNFRSF10A, PPP3R1, SERINC2, BCOR, TWIST1, FGF7, C4B, IKBKB, PAK5, IL18RAP, BRD3, IDH1, RAF1, OAT, MEN1, MAPK8, IL1B, CXCR4, HLA-DQB1, RASGRP1, SPRY4, MAGEB2, CTSL, PSPH, NDUFA1, LEF1, COL2A1, HDAC4, FGF11, ITGB3, BMP8A, BBC3, TGFBR2, CSF2, EZH2, BATF3, MASP1, NANOG, IL34, GATA1, TFE3, TOX, CHUK, RET, IL21R, NTHL1, TNFRSF4, MLPH, GIMAP4, SPINK5, MICB, IL15, JAK2, PIK3CB, CENPF, PTPN5, ARNT, ALKBH3, RNF43, MPO, DDB2, ELOB, ALDOC, ICAM2, CACNB2, TFRC, SLAMF7, APOA2, H3C8, EIF2AK2, BATF, EPOR, IL2RG, IKBKG, IRF4, DNMT3A, VEGFC, TRAF1, HLA-DRB5, KITLG, BMPR1B, CTCFL, CDH5, CD86, TWIST2, PSEN1, MAPK8IP1, PIK3R3, HERC6, TNFAIP3, NOX1, LAMA1, IL2RB, C3, CD8A, ORC6, KRT19, ITGAM, CCRL2, FCAR, SYCP1, FGF23, ARG1, TNFRSF11B, PIM1, CCL14, HDAC1, PYCR2, MBL2, HLA-DOA, C2, IL3RA, BRCA2, FUT7, PBRM1, CACNB3, PLA2G5, TPTE, PSMB10, TNFRSF8, NECTIN2, SMARCA4, TUBB, SERINC1, CTSW, ACTR3B, ITGB6, BST2, CD1C, UBA7, ITPK1, CCL21, RAB7A, CD40, SLC25A1, GNG7, PPP2R3A, SH2D1A, RBL2, CARD11, MCM4, CCR1, BRD7, IL33, IRS1, NGF, CXCL9, SLC1A5, IRF8, IL27, MAPK11, ICAM4, BIRC5, MASP2, NEFL, IFI27, SYT17, TXN2, HLA-DRB3, COL11A2, THBS4, HLA-DMA, NID2, CES3, IGF1R, PTPN11, ID2, NDUFS8, ATG16L1, NSD2, FLT1, CD28, DTX3L, IL6, P4HA1, TCF7L1, ALDOA, POLR2J, CD200, BMP4, CCR4, LY86, FOXA1, C7, TBK1, NFATC1, PPL, SF3A1, HLA-DMB, MAGEC2, GLI1, ROCK1, HES5, GNG12, PLK1, CD3G, SLC2A1, CACNG4, CD24, CALML3, FLNB, SPN, MLF1, LAMB3, CREB1, PNMA1, IL11RA, KIF2C, INHBB, CLEC7A, GPSM3, CD6, SERINC3, MAP3K14, KIT, CDKN1C, IL1R1, LY9, BCL2A1, MCM5, RUNX1T1, BTK, TNFRSF18, PIK3CG, GDF6, SLC7A5, KRT17, MLLT3, RHOB, SFN, GLS, NKX2-1, MGMT, TICAM1, MAPKAPK2, COL4A3, SPINK1, LY96, PSMB5, MCM7, APOC2, TLR7, MAP3K20, RORA, TGFB1, CSF3R, TNFSF14, LAIR2, PYCARD, PSMB9, PDGFB, ARG2, CXCR3, IL2RA, BLNK, UBC, APOL6, CD68, DUSP2, TREM1, CCL28, PPARGC1A, ENTPD1, FAAP24, PSMB2, TPM4, DUSP5, PHGDH, EPM2AIP1, RIPK2, PPP2R2C, CD27, IL32, RAC1, HLA-DOB, BNIP3L, TWF1, MAGEA12, CD163, HRAS, IL11, NKG7, MAPK3, AURKB, CCR3, SFRP1, HSPA6, BAX, LAMC2, LAMA5, MDM4, HAVCR2, FGFR2, FSTL3, CD209, GADD45B, SOX17, CHIT1, ATF2, CD81, LY6E, TNFSF13B, BLK, PRKCB, CRP, COX6A1, TGFBR1, CD7, NTRK1, IFNAR2, CTAGE1, MET, STAG2, HPRT1, IRF2, CEBPE, SPANXB1, RBX1, CD160, PRKAR2B, CASP9, SBNO2, EOMES, TGFB2, PMCH, HMGB1, PRKCA, ASL, MARCO, CD5, AMER1, EP300, CCND1, PAX8, INPP5D, ARID1B, MELK, PGF, CACNG6, CREBBP, CACNA1G, CCR2, CACNA2D3, FANCG, APLNR, E2F1, CD180, POLR2H, FH, NDUFA11, DNMT1, HLA-F, PLD1, RGMB, CEBPB, FGFR1, INHBA, TNFSF10, DUSP6, FZD1, RASGRP2, CPSF7, FOXA2, SPOP, PLA2G4F, BBS1, SIX1, FOXM1, CMTM4, TCF3, SLC39A6, MNAT1, MAPK14, NBN, PDGFRA, SLC16A1, SMAD5, CYFIP2, PARP4, BCL6, MAPK12, A2M, MFGE8, MAP2K6, SERPINA1, FGF18, HLA-A, PBK, MAP3K7, SOX9, AXIN1, RPL23, C3AR1, PIK3CD, GUSB, GOT1, STAT2, TNN, CREB3L1, ATG10, SIGLEC8, WNT5A, MMRN2, CDH1, CTNNB1, PKP3, H3-5, COL4A4, FOS, GNA11, COL4A5, HMGA2, CD47, ATR, SIN3A, RORC, IL20RB, GNGT1, PTTG2, ENDOG, OTC, MR1, C5AR1, MME, PVRIG, PCK1, ANGPT1, AKT1, HLA-G, FGF13, NDC80, SUV39H2, CEACAM1, LOXL2, CD1A, IFNGR1, ENO1, FPR3, IRAK1, IFNAR1, PSMB7, PCNA, NGFR, CCL8, CDC6, EFNA1, TOP2A, SPP1, ASNS, ZEB1, CD8B, CACNB4, TICAM2, TTK, TSLP, H3C10, DSP, IL20RA, LEP, HDAC2, MAP2K4, C1R, IL17F, NLRP3, CSF3, EDN1, PTTG1, FGF6, S100A9, SETD2, FOLH1, FGFR4, NUF2, CD83, ICOSLG, PARP9, TNFAIP6, PIK3R5, CXCL14, MCM2, LILRA3, PLA2G1B, API5, EBI3, BRD2, DTX1, FOSL1, TMUB2, KRT18, OPN3, SOS1, NOG, IL6ST, HOXA9, EIF5AL1, RAG1, ATRX, CCL17, HLA-DRA, PTCH1, FLNA, NFKB1, PLCB1, LEPR, GPI, SH2B2, HHEX, CD84, VSIR, SHC1, ICAM3, SOCS3, RANBP2, MCAM, ZAP70, FZD8, LRRC32, STK11, MEF2C, CASP3, PPP3CB, CLEC4C, CXCL1, PML, JADE1, DDIT3, IGF1, PLA2G10, EPO, DUSP1, PNOC, MAPK10, IL1RN, SFRP2, AKT2, TNFRSF10D, GMIP, PTGER4, LRP5, STMN1, CCL7, C8A, TIGIT, TRIM21, HACD2, ANP32B, EXO1, ERCC2, BAP1, FAP, PKM, TRAF3, POLR1B, FCGRT, SP1, COX6B1, CD46, FZD2, COL6A3, LCK, JAK1, TXK, ERO1A, MAP3K13, TLR1, BID, COL17A1, CGAS, TAP1, PRUNE1, ELANE, RUNX1, SMAD2, CDK4, CDC25B, GOT2, GZMK, GSK3B, TBP, DIPK2B, GNAS, CD2, RIPK3, UBB, GBP2, CDKN2C, CCL2, PLCB4, TAF3, CD164, MXI1, TNFSF8, RICTOR, TCL1A, ITGB1, SNAI1, SMARCB1, EFNA5, CD79B, ROPN1, LILRB2, LDHB, TPO, LGALS3, UQCRQ, NDUFB8, TAP2, SDHA, HLA-E, CCL5, NKD1, PRM1, CREB3L4, RRM2, DLL3, NRAS, RIGI, KRT14, CD19, PSMB8, CXCL16, TBXAS1, MAPK1, ICAM1, CNOT2, CTSG, LILRB3, CEACAM8, IRF5, BST1, IL10RA, NSD3, PMS2, TACSTD2, PECAM1, VCAM1, CCNA2, FLG, PROM1, PLA2G6, NDUFB11, TCF7, VEGFD, NOTCH2, E2F4, PRC1, NCAM1, FUBP1, OASL, CCL13, CD274, C8G, GADD45A, PLOD2, APOB, PLA2G4A, LCN2, PITX2, CXCL12, TNFRSF12A, POLD1, CASP1, GPX1, GZMB, MYD88, TECR, ITGA6, CCNA1, ALKBH2, SF3B1, CD3E, TDO2, DNAJC14, PYCR1, ICOS, SNAI2, SMAD3, ITGA8, NT5E, TNFRSF9, PRKCD, HMGA1, PIK3CA, MST1R, FN1, HEY1, PPP3CC, CMKLR1, MMP1, PALMD, EPHA2, FGF19, MAP4K2, RSAD2, FLNC, LTF, IER3, LILRA5, SOD1, PIK3R2, SOX2, SPRY2, RASA4, HSD11B1, CLEC4E, BMP5, MAP3K12, C1QB, ATG5, GZMM, SOX10, PLAU, CFD, ATG7, P4HA2, MCL1, LDHA, CR1, CD80, SLC16A2, COL1A2, BMI1, NDUFA12, DMBT1, NOTCH1, PRKACB, SIRT4, EIF2B4, PDPN, JAG1, SIRPA, LAMP3, TLR2, MMP11, IRAK4, TYMP, RPTOR, AXL, ABCF1, ZIC2, PPP2R1A, OLFML2B, KRAS, ARMH3, RAD50, MRM2, DAB2, GATA3, BIRC7, ETV4, SFXN1, CCL24, EIF4EBP1, LYN, ETS2, RPS6KB1, HSPB1, CYBB, IRGM, TBL1XR1, CCNE2, NPM1, MERTK, CXXC5, CHEK1, CD53, PLA2G4C, ID1, S100B, NECTIN1, TPM1, CAMP, GNAQ, CD14, ERBB2, ANXA1, FGF5, BIRC3, TBX21, CD9, FZD7, LCOR, NEIL1, COL24A1, ASPA, RYBP, TP53, SAMSN1, OAZ1, CXCL6, IFIT2, FGF14, CD63, FGF20, FLT3, CLEC5A, CPA3, CACNA2D2, IFNGR2, CTAG1B, IL7, EWSR1, FCGR1A, JUN, KLF4, LAT, NCOR2, NOS1, ASPNAT, RPS6, XPA, C1QBP, ILF3, FGF4, CD69, HSD17B8, MTF2, TOLLIP, CD247, LIF, ALK, ACTB, CD99, IDH2, PRR5, PLCE1, IL7R, REL, ISG15, APOA1, MFNG, CDKN2A, TRAT1, CCR6, RPLP0, ARID2, ACVR1C, ST6GAL1, MTF1, IL4R, SMAP1, IL17RB, PRAME
